Source: Rummagene, which extracts columns of genes from supplementary tables. Genes are given as human symbols even where the study used another organism, and not in the table's order.

Genes (395): C8orf34, RNF128, CIMIP1, ARG1, HNRNPM, DALRD3, CPTP, GORASP2, ZBTB32, CCDC71L, SLC39A4, PCDHB6, ASGR1, FAT1, ACMSD, CFD, UBAC2, NLRC5, KHDC3L, ING2, KRTAP13-1, CACNB2, SS18L1, PIMREG, TAF12, SGPP1, TMEM265, EHBP1L1, SPACA5, NPPA, HOXD12, NGF, IGF2, PCDHA7, CORO7, SAYSD1, ATP5IF1, PRDM14, ARHGEF25, MLLT10, SH3GL2, ARHGEF40, SH2D7, MKS1, CDADC1, AP5B1, PHYHIPL, FAM167A, ABHD6, STRN4, CBY1, MPO, PRAC2, RNF149, AGTR2, KCNK3, SLC38A10, HS3ST2, ZNF234, GLIS3, ANTXR1, KATNAL1, TAF4B, FTMT, LPCAT3, RAB24, CNFN, PTGR3, APLP1, LMBRD2, KDM3B, GAS2L1, BLTP3A, PSIP1, CYP4F12, CHST1, PIGT, MYBL2, KRTAP4-12, B3GLCT, IQCF6, ZNF843, ADIPOR1, GPR143, FYB2, APBB1, MEF2A, DKK3, SULT6B1, KHDRBS2, DEFB1, LOC105379198, LPCAT1, PIGA, GDPD3, WDR54, ATP9B, HOXA3, ITPRID1, KRTAP10-10, FEZF1, EPHB1, ZNF385D, KRTAP10-5, MFAP2, LIPM, LDLRAD4, MRFAP1, ZC3H4, DDIT3, TRIM17, ABLIM2, ASB4, MANBA, PANK4, SOCS5, DCAF10, PLD3, IGFBP3, ACOT2, H4C1, HELT, ZC3H14, VTCN1, GPR85, NICOL1, PIK3C2A, APOBEC4, AZIN2, RNF146, ZNF2, CHODL, CLDN9, GPATCH3, ELOA2, TMEM225, ZNF672, GCH1, GSX1, ATP6V0A1, SPTBN1, OSBP2, CHRM3, RGS10, CCDC158, ROGDI, TGM4, MFSD12, TBC1D17, BBX, DACH1, ARHGAP6, CLEC2A, MIEN1, GPR149, OR10G8, ANKRD16, TMEM151A, MEI4, MEFV, AQP1, DSE, LRRC10, TBC1D10A, EZHIP, APBB1IP, RBMXL2, PTCHD4, H4C9, KRTAP5-9, DAXX, PTPRB, ANTKMT, CCDC117, CHRDL2, QSOX2, TOMM7, PRKAR2A, NPR2, SV2C, OR6P1, WDSUB1, MMP15, SLC43A3, ERFE, HOXC4, PDXK, CLHC1, LPXN, CBR1, EIF3H, STOML3, LONRF3, MCTP1, SYNGR1, CHUK, WDFY3, FNDC1, TTLL11, PPP1R37, GAGE2D, TMIGD2, GRAP2, PTPN1, TRAF4, RNF2, RIMBP3, CNGB1, ZNF579, EI24, BEND7, GRIA3, RALGAPB, ADRM1, YTHDF1, TUBA3C, ABO, FOXB2, ZNF500, MRPL19, SHC4, ZNF8, WDR53, GPR19, CNNM2, SDHAF1, SAXO1, CCR7, ZNF529, MYOG, CLDN8, PLIN3, PTF1A, DUSP4, GPRASP3, GPR37, NACC1, RNF152, KCNQ1, IQGAP1, TMEM54, ANKRD10, ITPKC, ZBTB24, BCL2L13, CABLES2, GAST, SLC7A1, MIEF2, ABCA8, SRRM3, IFI30, CRYGC, PCARE, MBLAC1, UBQLN2, EPN1, CLEC18A, DRAM2, ARHGAP20, MBD2, CCNA1, SLC3A1, IL17REL, BLTP2, POTEA, SACK1E, HCN1, FOXN1, SIGLEC9, MEP1B, CDNF, METTL13, OR3A2, ORMDL1, PHKA1, SF3A2, ABRA, ICAM5, IL6, TP53I11, AMIGO3, NXPE4, KDM2A, AMOTL2, POT1, SLC24A4, ASAH1, HOXA5, DUSP6, RECQL5, STK38, CCNI2, C20orf141, SLC25A42, NENF, ZNF823, ZNF7, ZNF705B, SAP30, RNF208, SEZ6, GALNT15, TMED7-TICAM2, STK16, LMCD1, ZBTB45, TOB2, AP4E1, ANGPT4, ATP2C1, ADCY10, TCP11X1, HOXB5, PEG3, SPRED3, PINK1, AQP4, TMEM223, PAWR, ZMIZ2, CD1E, C2CD4A, CPLX1, GALNS, BAZ2B, TCEAL5, NIM1K, ATRAID, C1orf53, TTLL3, USP4, LAMP1, SP3, MZB1, OAS2, NAT8, FBXO8, TMEM86B, ZNF74, PEAK3, SLC16A7, H2AJ, ACRV1, SPIRE1, WWP1, ZNF862, SCN4A, SLC4A3, SYNC, BBS5, ZMAT3, TMEM94, MTMR12, LINGO4, CNRIP1, SYN2, SMAP2, KRTAP27-1, EPN2, STX11, SRD5A1, EMC9, PLVAP, TRIM13, MAP2, DCAF4L2, DNAJC30, TMEM214, NCKAP1, TFAP2B, NPTXR, FSBP, MAPT, SLC9A6, ETFB, MTFR1L, ZNF736, XKR6, SERPINC1, HLA-DMA, AMER3, CRYL1, PRLHR, TAS2R13, VPS37C, TIMP4, LIPN, ABAT, GIP, ARAP1, CCDC60, MX2, HPS4, HOXD11
Column: Table2.xlsx-Table_S2-Table_S2_Fold_change_of_gRNA_abundance_between_MI202-_and_DMSO-treated_cells

Paper: PMC11868045
